Paper: PMC6113438
Gene lists read by software from the paper's tables and supplementary files (Rummagene). Names were converted to human gene symbols, whatever the organism studied; row order is not kept.

Column: CAS-109-2423-s001.docx-0-Genes
Caption: Detailed methods for quantitative RT‐PCR and western blotting are described in Supplementary Data **S1**  Click here for additional data file
Genes (8): SLC2A1, SLC2A2, SLC2A3, SLC2A4, SLC2A5, SLC2A6, SLC2A7, YY1
